Paper: PMC7876704
Gene lists read by software from the paper's tables and supplementary files (Rummagene). Names were converted to human gene symbols, whatever the organism studied; row order is not kept.

Column: FBA2-3-69-s001.xlsx-FC2_p05-Geneid
Caption: expression was higher in the malignant cells (one such example is shown in Figure **1**)  Dataset S1  Click here for additional data file
Genes (1139): KLHL10, PSAPL1, CCDC85B, RNF43, VAX2, INSM1, BAZ1A, PPP1R3G, NUP210L, TGFA, TRIM29, FNDC11, IFIT2, FEZ1, ST6GALNAC1, PLCXD3, SDR16C5, ANKRD1, NPW, CYP4X1, COL15A1, PRR11, HR, HMMR, PFKFB4, DACT1, DHRS2, CHAMP1, MKRN3, SELENBP1, MKRN2OS, SPOCD1, STMN3, TJP3, ANGPT1, CXCL1, SLC36A3, DLL1, RAB6B, SPINK1, ORC6, KCNK12, PRC1, CDT1, BCL2L15, KIF18B, POU6F1, CORO1A, CSMD2, LAMB3, ZNF260, LGALS9, GLB1L3, KCNQ1, TFF1, CEP55, CENPU, LRCH2, HMGCS2, SHROOM2, USH1G, MX1, EGR1, WT1, KCND2, HOXB3, PDK1, ASTN2, GNG12, SERP2, TOP2A, MYLK2, SGK1, ITLN2, COL3A1, E2F1, CTSF, ZNF518A, IFITM2, IFI44L, PRTFDC1, PROS1, ACTA2, SLC66A3, SPMIP4, RND2, COL4A2, SESN2, ARHGAP11A, FBXL7, DLGAP5, CSF2, METRNL, CSAG1, TAFA2, LCP1, ANO9, ZMAT1, CXCL11, UNC93B1, ANGPTL2, SESTD1, RIMS4, PROM2, PRCD, CMPK2, ONECUT3, TCN2, LIMCH1, ZNF253, SAXO2, GRB7, MUC13, RIGI, RMI2, SULT1A1, ZNF738, AQP3, KRT7, NHLRC1, RIN2, ZPLD1, BSN, HOXB9, PCDHGC5, ZNF626, KIF1A, CPM, SLC37A1, BLM, SACK1F, LRP4, SLC29A4, PLAT, SEMA3B, TMEM255B, ANKRD33B, RUMY4, IFI44, PCLAF, ABCA4, COL21A1, PTPRG, NLRP11, ZNF772, FNDC10, IGFN1, RUNX3, SLC22A15, SERPINE1, ACOXL, HOXB8, ARL14, GBP3, RBM24, MARK1, TPX2, WNT4, FOXRED2, ZNF43, CA9, ING1, EPN3, TNFRSF18, NECAB2, CBX2, RAD50, SCN3B, TACC3, TSNAXIP1, UBA7, MOXD1, E2F2, RNF128, CXCL10, KCNC1, PARP10, BPIFB1, TFPI, LARGE1, EPB41L3, PARP9, POU2F3, IL2RG, ZNF367, NLRP12, DQX1, MYO5B, PKMYT1, PRSS12, CACNA2D1, FAM167A, WNT5B, GTSE1, ALS2CL, UCP3, IGF2BP1, NEIL3, GMNC, BLID, C1R, BTG3, LAMA1, IL32, LGR5, CRYBA2, RDH10, PARP14, NKPD1, PROX1, PLA2G2A, MAGEA12, IFNL1, GCOM1, CACNA1G, TP53I11, NFATC4, MAPK8IP2, CDK6, LY6G5C, APOL6, NTRK2, CAPN8, KCNJ2, PRLR, RGS7BP, AGMAT, GPR180, ALPP, CEACAM5, ISYNA1, NDC80, ADCY1, FZD9, MEST, SLC16A3, BHLHE41, GPR4, HPGD, ANKRD30A, KCNMB4, NEO1, MB, PLAAT4, CIMAP3, PITPNM3, DAPK2, STEAP1, PLAU, BUB1B, PRRG2, ATP10A, DLX6, ZNF467, EXO1, FJX1, FANCB, CTSH, PDE3B, SERINC2, GPR156, HOXB2, CD274, NHLH1, ERAP1, TNS4, ZNFX1, PTGFRN, EXO5, IFI35, GDF11, EIF2AK2, NLGN1, CD200, NCAM2, RUNDC3B, MYD88, PPP2R2C, CEP72, PI3, HOXB5, ARK2C, SKA1, TUBB2B, KCNE4, RPP25, AIF1L, FANCA, PPFIA4, CAMK2N1, HEPHL1, SLC47A1, RUFY4, ERO1A, SARNP, ENTREP1, MME, S100A2, PLK5, SEMA3D, COXFA4L2, ANKH, SP110, PDGFRA, TMPRSS15, SESN1, FAM43B, ANKRD10, RASGEF1B, PLAC1, UPF3A, SP140L, TK1, CXCL8, ZNF300, MELK, SYNPO2, CNIH2, GASK1B, FLI1, GJA1, SOX21, DTX1, CCDC88C, PARP8, SYT7, OASL, CDC25A, TAPBPL, PIGZ, GBP5, SGO1, SIGLEC12, IFI6, CDCA2, B3GNT3, SUSD4, RIMKLB, OAS3, AADAT, CES4A, KRTAP22-2, IL13RA2, GRIP2, NUSAP1, TTC9, ATP1A2, UGT8, BCAT1, TMEM200A, DOCK9, ATP2A3, TUBB2A, ITIH6, BEX5, MESP2, ZFPM2, BCL3, CFAP70, SMIM31, RASL11B, DPYSL4, NAV3, SACK1D, DENND2A, PLEKHA4, SAA1, NRN1, TM9SF2, SERPINB2, PLSCR1, LDLRAD4, CST4, ASF1B, RASGRP3, COX7B2, TFDP1, IFI16, ZNF716, B4GALNT4, OAS1, APOBEC3B, NFATC1, TCF4, CBLC, NR4A3, SKAP1, CYP26A1, CCDC170, MUC6, AARD, PAPPA2, SYT3, PIMREG, CDC20, DDX60, RAB11FIP4, ATP6V1B1, RPH3A, CTNNBIP1, MTFP1, HES4, POLQ, PEX5L, CCR2, APLN, TBX20, NLRP3, NMI, CDC16, KRTAP19-6, PBX1, SPC25, ANO1, NFATC2, SPTLC3, HOMER1, IL16, IFIT5, RSAD2, MN1, GASK1A, CENPF, ARRDC4, TSPAN2, TBC1D30, LAYN, RAD54L, BUB1, PPFIBP2, KRTAP2-3, KRTAP3-1, CD38, SLCO5A1, AK8, PAG1, IGDCC4, PIK3IP1, SH2D3A, ADAMTS17, SLC9A2, MYLIP, S1PR1, NEURL1B, KLK11, CPVL, AP3S1, C3orf80, FAM20A, FCRLB, DLX1, PDLIM2, ULBP1, ZNF521, LMX1B, IQGAP3, CHAC1, KALRN, SLITRK4, PLXNB3, TRANK1, SLC7A8, SEPTIN3, VSIR, VWA5A, ZBTB7C, TSPAN8, ITGA10, ZFP82, LRRN2, FBXO43, MX2, TNXB, CD8A, COLGALT2, HOXB7, MAP6, NRP2, KRT75, MCIDAS, NOSTRIN, HSPG2, TAP1, NKX3-2, LYPD1, B4GALNT3, PRSS51, CDC42BPG, CHTF18, IL22RA1, DAPP1, BEST4, TMEM158, STON2, UGGT2, TENM3, TRIP13, KNL1, DDIAS, ERCC6L, ADGRL3, AFF3, JAKMIP1, LAP3, TRABD2A, ISM1, AK7, ROBO3, CDH22, CDC25C, CAMK2B, MRC2, IRAK3, CABCOCO1, FGD4, SP100, SLC43A3, HERC5, SLC4A10, RUMY1, SPATA17, DTL, ZNF470, PTHLH, GFAP, KIRREL2, TRPV4, ACADL, CXXC4, ATP11A, RPTN, INKA2, RNF152, CCNO, PCDHGA1, PITX1, SARM1, DPPA2, FGF14, GIP, PODXL, DIAPH3, RASD2, MYBL2, H3C12, PRRG4, PLEKHB1, AQP5, CXCL9, TRIM14, JDP2, KCNK13, SHANK2, SEMA5A, MROH6, CCR1, BTN3A3, DNAJC15, LDB2, NCAPG, SESN3, HJURP, UBE2C, MXD3, MSLN, OCLN, TLL1, ZP3, ALK, NOTUM, EPHA1, NAALADL2, ADAM21, FSTL4, PDE7B, CCNB2, SOCS2, TMPRSS2, HERC6, UNC5C, PKP2, PGBD5, MND1, HPD, RUNX1T1, SLC44A5, PADI1, STAT2, CEACAM3, BMP4, PLK1, HOXB6, PRODH, TSPYL5, MAGI2, IDO1, DSCC1, USP18, GPR63, CDC45, PCDHB8, TCN1, UBXN10, BIRC5, LAMP3, VRK1, NCAPH, ICA1, SLAMF7, MSX2, SLC6A20, SLC15A3, IRF1, RRM2, CCL20, ZDHHC19, SEMA3F, ACTC1, CST2, HLF, OVOL2, TGFB2, ETS2, CKAP2L, KCNK15, ETV7, IFNL2, SLC24A3, CCL25, ID3, MUC2, GBP1, CENPA, MKI67, NCF2, RENBP, ACVRL1, DCHS2, TBC1D1, FAM111B, ZNF492, SYN2, CP, MTFR2, HSH2D, FEN1, IFITM3, PRR22, KLHDC7B, PLEKHG3, KIF15, LDAH, UTS2, SLC2A1, CXADR, ACP7, SLC38A3, IGFBP2, BTN3A1, MC1R, NEK2, CASKIN1, ODAD4, MEOX1, TAMALIN, PLK4, H2AC13, PRUNE2, XKR9, ADGRV1, HLA-B, KLHL35, STEAP4, TLR3, CST1, LTB, ZNF585A, ITLN1, APOL3, GPD1, HHIPL2, STAT1, AFAP1L2, KCNK5, LY96, GNG11, PNPT1, HASPIN, LRP1B, KRT85, ZC3HAV1, IFI27, SAMD9, KIFC1, IL7R, TSPAN11, PLAAT2, NPY2R, B3GALNT1, SUSD2, BMP6, IL1RN, TDRD9, BHLHA15, NUDT11, SPC24, KIF2C, LSR, SDCBP2, KRT81, KISS1, CD177, LRAT, RAB20, EEF1G, ACE2, HLA-DMB, FAM221B, DIO3, ZNF516, SLC22A16, CNTN4, PYCARD, MAGEA3, NNMT, KDR, ITGA1, GPX2, TRIM21, MCF2L, DOCK8, SORCS2, PRRX2, H1-3, CCDC80, ACER1, SORBS2, B3GNT9, CYP7B1, CXCL5, BATF2, REC8, HECW1, SMAD9, PKP3, CHADL, CNGA1, LRMDA, KIF20A, TNFAIP2, EIF4E3, THEMIS2, DNM3, KIF14, PLVAP, FBP1, LHX2, C8orf58, CDC6, CENPI, PSME2, FN1, KLF15, FGF13, BTN3A2, VSIG1, TNFSF15, FAM107A, ACSL5, NYNRIN, ANK2, CDC7, GIMAP2, KLC3, DTX3L, RAD51AP1, EPHA5, SLC27A2, CALB1, ESM1, CXCL3, ROBO4, DYSF, COCH, SCNN1B, ITGB4, RHOF, FAM50B, IFITM1, DEPDC1, IL15, C2orf72, XRCC2, SYT10, GUCY1B1, SYT14, C19orf18, BIK, ATP8A2, PDE4B, IFIH1, LGALS3BP, RSPH14, WIPF1, S100A9, CA7, QPRT, GFI1, RAD51, C16orf86, CFH, MFSD2A, PLA2G4C, CHRNB4, RAG1, TP63, SCN2A, PLPPR5, PSTPIP2, FABP4, SOWAHB, MCM10, RGS5, AKR1B10, AGBL4, NOS1, ACSL6, CACNG4, NDP, SERPINB9, RHOJ, LYNX1, STK32A, OSTN, TYMP, TMEM154, INSYN2B, ANLN, NLRC5, MARCHF4, PARP12, IFIT1, EFHC2, SLC16A6, OR51E2, FCGR2B, FRMPD3, HSD17B2, CDK1, EFHD1, COL8A2, ITK, MAP7, C9orf153, UBE2QL1, TG, ORC1, ZWINT, CLTRN, LAMA3, DSP, PRSS1, COPZ2, LAD1, RADX, GUCY1A1, LYRM1, PDZD2, HELZ2, VTN, LPAR4, APOL2, TRIM54, LIPH, ZNF880, TLR5, NCMAP, PCSK6, GOLM1, TUBGCP3, TTK, HOOK1, TNFRSF8, TYMS, PCP4L1, DNM1, ASPM, DYNLT4, KRT4, IQGAP2, CRYBG1, TSPEAR, ZSCAN18, AURKB, SLIT1, TFF3, KRT34, KRT8, COL16A1, ESCO2, ALX4, SAMD9L, MANSC1, KCNQ2, GCAT, C2, METTL27, SMTNL1, PKDCC, C12orf42, PTGER2, PLEKHG1, N4BP2L1, FTH1, CDKL2, C2CD4A, CCNA2, TRIM22, FBXO4, HTR2C, MISP, FXYD3, MYB, PDZK1, INAVA, CCNA1, ABCC9, TAP2, ZNF585B, GABRB3, MBNL3, KCNQ4, P2RY2, ADAMTS10, PTPRD, CLYBL, ZCCHC2, CFAP161, AR, KLK10, PLAC8, HS3ST5, IFIT1B, SFI1, ISG15, ERFE, SPINK2, DNAI7, L1CAM, GBP4, TESC, CDCA5, LMNB1, GRID2IP, PCDHB7, KIF23, HS3ST3B1, DHRS9, GRK3, ZNF570, FAIM2, CCNE2, E2F8, DDX60L, TRPM8, TRIM69, LSAMP, GATA3, SDK1, TROAP, CENPE, CD101, HOXB4, LARGE2, SPTBN2, FRMD4B, RUMY2, SCARF2, ZNF569, SPAG5, IER5L, CHDH, ANKFN1, BCHE, UTS2B, CPLANE1, CARMIL2, SERPINB3, LOC124903372, SDR42E1, LMO2, TSTD1, WDR62, CEACAM1, ZNF311, DEPDC1B, UBE2L6, PKHD1, TLDC2, WDR72, RTP4, SLC44A3, KPNA2, CD70, KCTD14, CRABP1, MEF2C, CKMT1B, LAMA5, M1AP, CACNA1H, SCUBE1, ZNF606, POLE2, SPINK5, ZBP1, SLITRK6, TACSTD2, IGLON5, XAF1, CNN3, PODXL2, IFNB1, ADGRF5, RTKN2, GABRG1, PWWP3B, NETO2, GAL, SAMHD1, TRAPPC2L, FZD7, ESPL1, CACNG7, PSMB9, BNC2, ACP3, AGRN, ENTPD2, ZMYND15, RIPOR2, ST6GAL2, SKA3, HOXD13, IRF9, RASD1, CSGALNACT1, CPEB1, KRT83, AKR1C1, ARFGEF3, DPPA4, NALF1, CADM2, KRT80, APCDD1L, LRIG1, NMB, APOL1, THNSL2, DYNC1I1, CNTNAP3B, IQCN, KRTAP4-9, GJB3, CLSPN, FIBCD1, BRIP1, IRF6, NUF2, SBK1, SLC38A11, ARHGEF40, ZEB2, SLC45A3, FANCD2, ZNF695, PCDHA4, IFIT3, PTTG1, PIEZO2, STK32B, PCDHGA2, COL17A1, HLA-E, S100A4, MUC5AC, ZNF726, PBK, HK2, ACOD1, HYAL4, OAS2, FOXL1, CDCA8, SLC22A31, SLPI, PATL2, JAG2, NALCN, DNAJC6, EPHA3, PRAC1, PRSS16, PARM1, STX1B, MMRN1, SEMA3E, EBF4, SPINT1, CYP4V2, KIF4A, CALHM3, NNAT, PLA1A, CFAP263, SHCBP1, GPR85, EDA, AASS, CYP2E1, PSMB8, SHFL, PODNL1, BST2, ALDH1L2, TGM2, IL31RA, QNG1, IRS2, NHLRC4, CEACAM6, AMIGO2, RASSF6, SERPINB5, BCL11B, ANKRD30B, PPM1K, CCDC160

Column: FBA2-3-69-s001.xlsx-FC2_p05-gene_name
Caption: expression was higher in the malignant cells (one such example is shown in Figure **1**)  Dataset S1  Click here for additional data file
Genes (1156): NRN1, NLRC5, CDCA8, ACER1, GUCY1B1, CLYBL, ZNF367, UTS2, EPN3, MAGEA3, TTC9, H1-3, HOOK1, ZNF606, LSAMP, PARP10, CNGA1, P2RY2, OAS3, ATP6V1B1, BCHE, ITGA10, PRCD, DEPDC1B, ANKH, CYP2E1, STK32B, RGS7BP, GIMAP2, GBP3, IDO1, IGFBP2, PCSK6, CD70, B3GNT9, ATP1A2, DIAPH3, H4C5, BSN, LSR, CP, GOLM1, UPF3A, DSCC1, SLITRK4, PDLIM2, SLC24A3, TPX2, GRIP2, ASPM, AGBL4, LRIG1, LIMCH1, TUBB2B, KRTAP2-3, WDR62, TSTD1, XKR9, TPTE, KRTAP3-1, CACNA1H, KRT75, SAMD9L, KIFC1, HOXB4, SYT7, RAD50, CFAP161, HLA-DMB, HLA-B, ADAMTS17, GLB1L3, SLC15A3, PRR11, RIMKLB, NUP210L, SPOCD1, DSP, TRIM29, LPAR4, OAS2, OSTN, TCN1, NTRK2, LYNX1, EIF4E3, CCNE2, RHOF, ANO1, HS3ST5, CCDC160, PBX1, FANCB, COL4A2, PIEZO2, SPTLC3, POU6F1, H2AC13, CLTRN, ANKRD1, PROS1, QPRT, DTX3L, DNAJC15, MSX2, PRTFDC1, DEPDC1, CRABP1, CDK1, CORO1A, RAD51AP1, DLL1, DACH1, PCDHA4, IFI35, CPEB1, LRP4, OCLN, ALDH1L2, FZD7, MX2, NLRP12, PCP4L1, ATP2A3, LMO2, TDRD9, AARD, RGS5, SACK1D, NEK2, HOXB2, C9orf153, MRC2, PITPNM3, SPINK1, NNAT, TLR5, TRIP13, SMTNL1, PAPPA2, CXCL10, BMP4, SCN3B, KCND2, CADM2, PDE7B, ITLN2, SKA1, SPATA17, HR, APOL1, AFF3, BRIP1, CPM, BHLHA15, OASL, PRRX2, DLGAP5, CYP4X1, HTR2C, S100A4, HS3ST3B1, RIMS4, ACOXL, FAM221B, MUC13, MX1, CABCOCO1, SOX21, NOTUM, TBX20, EIF2AK2, GTSE1, VAX2, RIPOR2, DENND2A, NUSAP1, PLCXD3, HERC5, LHX1, IFI27, RAB6B, E2F8, FBXO4, MEF2C, ANLN, SESTD1, CST1, AGMAT, ATP8A2, CXCL3, TMEM200A, MSLN, ALK, TROAP, CDC7, HPD, SORBS2, CAPN8, TRIM69, SLC9A2, ITGA1, LGALS9, NYNRIN, C19orf18, ITIH6, FANCA, PATL2, CDC42BPG, UBA7, TRAPPC2L, SLC45A3, BTG3, LARGE2, CDKL2, EFHC2, RMI2, INKA2, APOL2, CDCA2, PTPRG, MYLIP, BLM, ZBTB7C, FAIM2, FNDC10, ZNF521, FXYD3, COL21A1, ODAD4, AK8, PSAPL1, RAB20, RIN2, PLSCR1, FZD9, ZP3, BEST4, KISS1, SLC4A10, CCL20, GPR63, ZNF260, PLAT, ATP11A, GNG12, KIF4A, DAPP1, HLF, NUDT11, SLITRK6, FAM111B, RNF43, UGT8, B3GALNT1, ESCO2, ZWINT, MELK, COL17A1, SELENBP1, VWA5A, COXFA4L2, ZNF300, TSPAN8, PKP3, TFF3, PARP9, PWWP3B, SHFL, PRUNE2, LY6G5C, DQX1, PLA1A, MKI67, RUMY1, ORC6, C3orf80, FRMPD3, MKRN2OS, MAP7, TGFA, FBXL7, STEAP4, ACSL6, CDC25A, ANKRD30A, UBE2L6, CCNB2, CASKIN1, IL16, DDIAS, CNIH2, ZFPM2, CENPF, RUNX3, ID3, C16orf86, SP140L, SLCO5A1, SDK1, GMNC, NEIL3, KLK11, PROM2, CDC25C, MCM10, PTGER2, AKR1C1, ZNF738, PRC1, IL2RG, RRM2, ST6GAL2, ZNF716, LAYN, METRNL, KLK10, UCP3, PARP12, ZNF43, CENPU, PBK, ACP7, KALRN, EFHD1, PLAU, BCL11B, ZMYND15, KRT8, ZNF518A, GFAP, TSPYL5, CEACAM3, MYBL2, EGR1, UBE2QL1, CXCL9, RND2, VSIR, SUSD4, HOXB3, DACT1, BIRC5, KPNA2, PCDHB7, COL16A1, SERPINB2, CXCL11, NKX3-2, MXD3, CEP55, ERAP1, FNDC11, PARP8, ING1, ABCA4, H2AC8, NEURL1B, ADCY1, MUC6, GAL, C1R, MAGIX, SYT3, SDR16C5, PLVAP, CPLANE1, RSPH14, TAMALIN, BEX5, KCNK5, MEST, CTSF, LY96, RNF152, AASS, ARFGEF3, ZMAT1, CENPI, CIMAP3, IER5L, PALM2AKAP2, IGDCC4, CSAG1, DYNLT4, M1AP, PPFIBP2, NDP, LMX1B, FSTL4, FEN1, CYP4V2, CPVL, SH2D3A, TAFA2, BPIFB1, GPR180, E2F1, GABRB3, TBC1D1, KCNK12, SLC22A31, ACTC1, PLAC8, ZNF695, SLIT1, THEMIS2, EPHA3, ARK2C, NETO2, ZCCHC2, IFIT5, PPM1K, ASF1B, IFITM1, PLK4, GBP1, PRSS1, FAM107A, SLC36A3, RASSF6, RAG1, AQP5, MC1R, PLEKHG1, TFF1, ROBO4, WIPF1, KCNJ2, SLC47A1, KIF23, IGF2BP1, ANKRD30B, SLC38A3, APLN, SHANK2, PSMB8, B4GALNT3, FN1, SESN1, AFAP1L2, SKA3, S100A2, PDGFRA, PRRG2, LDLRAD4, BCL2L15, CDH22, SGO1, CCDC170, INAVA, POLQ, GIP, MESP2, CENPE, KIRREL2, NFATC2, INSM1, RENBP, TP63, PLEKHG3, TBC1D30, SLC2A1, MUC2, IFI44L, GPR4, IFNL2, BCL3, RADX, PIK3IP1, KRT222, IFI6, DYNC1I1, NAV3, CDCA5, SOCS2, APOL3, USP18, KRT83, TUBB2A, IFIT1B, IL32, LCP1, KCNK15, SYNPO2, SORCS2, NOS1, ZDHHC19, IFIT2, FAM43B, NR4A3, RPTN, TRANK1, EPB41L3, CARMIL2, DAPK2, COL8A2, SCNN1B, IGFN1, RPP25, PLXNB3, TFDP1, CDC20, ATP10A, NOSTRIN, TNFSF15, BIK, PCDHB8, BTN3A3, CTSH, KRTAP19-6, LARGE1, TK1, FRMD4B, SLC44A5, ERO1A, SACK1F, SERPINB5, LAMA1, PLAC1, FOXRED2, ANKRD10, QNG1, ZNF311, GPR156, FANCD2, FAM167A, RPH3A, WT1, DHRS9, CDC6, BNC2, GBP4, GCAT, UGGT2, CBLC, NPY2R, DPPA2, PPFIA4, CHRNB4, TUBGCP3, C2, CRYBA2, PLPPR5, ISG15, PODNL1, COLGALT2, AIF1L, SDCBP2, ZNF570, DPPA4, KRT7, SEMA3E, ADGRV1, COCH, FAM50B, CAMK2B, ACP3, MN1, HMMR, SESN3, BTN3A1, LYPD1, FBXO43, ULBP1, ZC3HAV1, HELZ2, HJURP, GBP5, ZNF585A, XAF1, COPZ2, PITX1, PDZK1, CHAMP1, SESN2, ICA1, OR51E2, CCL25, PODXL2, IFIH1, ENTREP1, COL3A1, KCNK13, DTX1, UNC5C, MMRN1, DCHS2, AR, TESC, CHADL, RIGI, PCDHB16, SEMA3F, HOMER1, RASD1, HOXB8, CHDH, IQCN, CD177, ANKFN1, BAZ1A, CDC45, ISM1, ITLN1, PRAC1, DLX6, EXO5, ARHGEF40, LYRM1, XRCC2, TAP2, MUC5AC, STK32A, SEMA5A, PSMB9, AK7, DTL, ZNF253, N4BP2L1, TACC3, BMP6, VTN, FEZ1, WNT5B, GJB3, CACNA2D1, BLID, NMI, GASK1A, ADGRF5, ANK2, NHLRC4, SLC22A15, EEF1G, CDC16, POLE2, OAS1, DPYSL4, KCTD14, KRT4, CCDC85B, DYSF, MME, MSMB, CACNA1G, SLAMF7, ZNF492, SLC44A3, ZNF569, SYN2, COL15A1, GRB7, CD274, PRSS16, AADAT, RHOJ, TP53I11, SPMIP4, RUMY2, ETS2, CAMK2N1, RBM24, PI3, FABP4, LTB, CA9, KRTAP4-9, PCLAF, SPC24, PTHLH, HOXB6, MB, AKR1B10, SLPI, SERPINE1, PIMREG, NCMAP, HERC6, SAXO2, NLRP11, AURKB, SAA1, ZFP82, IRF9, FGF14, HOXD13, ITK, TMEM255B, DNM3, CEACAM5, GATA3, KCNQ1, PTPRD, CA7, TENM3, GPX2, FCGR2B, SMAD9, IQGAP2, LAMB3, ERCC6L, HOXB5, SAMHD1, SDR42E1, CD8A, ACADL, TNFRSF8, EPPK1, CNTN4, MBNL3, SLC16A6, PLEKHA4, ANKRD33B, MEOX1, KRT85, ADGRL3, ESM1, IRF6, SERINC2, SCN2A, TM9SF2, TRIM21, SLC16A3, TMPRSS15, IFITM3, PRR22, AQP3, BHLHE41, MYD88, TRIM22, RASL11B, LDB2, MAPK8IP2, APOBEC3B, CSMD2, UNC93B1, LGR5, SLC38A11, RASGRP3, TGM2, SLC27A2, CYP7B1, HHIPL2, TLDC2, PIGZ, LAMA5, C8orf58, CTNNBIP1, PRODH, LIPH, IL22RA1, CEACAM1, CHTF18, KRT81, THNSL2, SERP2, DHRS2, PODXL, ZNF467, MISP, NFATC1, PCDHGA1, MANSC1, MFSD2A, KRT34, PKHD1, FAM20A, TNS4, RAD54L, IL1RN, CSF2, SSTR3, L1CAM, ACTA2, KNL1, PDK1, HPGD, CXCL8, CD38, ZPLD1, BATF2, IGLON5, APOL6, GCOM1, DNM1, MAP6, SHCBP1, EPHA1, BCAT1, PKMYT1, PCDHGA2, LRRN2, PADI1, RTP4, MAGEA12, NCAM2, TSPEAR, GRAMD1B, SPAG5, ZNF772, RNF128, PRRG4, TRPV4, CFAP263, LDAH, ACSL5, S1PR1, CST2, OVOL2, CCNA1, TMPRSS2, PEX5L, LAMA3, BST2, KIF20A, B4GALNT4, CKAP2L, GUCY1A1, HMGCS2, METTL27, STEAP1, TFPI, FGD4, GDF11, RUNDC3B, ANGPT1, WDR72, SLC7A8, ZNF585B, NCAPH, CCR1, ZEB2, NDC80, TJP3, PDZD2, SULT1A1, PFKFB4, TMEM158, TGFB2, PKDCC, ZNFX1, CCNA2, CXXC4, KRT80, AP3S1, MCIDAS, DNAI7, TSPAN2, SP110, KLHL10, SIGLEC12, NKPD1, EPHA5, MYO5B, SAMD9, PLAAT4, UHRF1, CXADR, HSH2D, JDP2, IL15, H3C12, S100A9, APCDD1L, CFH, KLHL35, KCNMB4, H4C9, HASPIN, TACSTD2, KCNQ2, LAD1, FJX1, ARL14, GJA1, PRSS51, GPD1, LMNB1, MROH6, IL13RA2, VSIG1, PAG1, RUFY4, REC8, RDH10, ZNF470, ETV7, GRK3, KLHDC7B, C2orf72, GPR85, SLC29A4, SLC43A3, NFATC4, E2F2, USH1G, HK2, CXCL1, ZSCAN18, ROBO3, POU2F3, FOXL1, CENPA, ACE2, KIF18B, CBX2, SEMA3B, MND1, TRPM8, CST4, FLI1, PTGFRN, MOXD1, ARRDC4, SLC22A16, IL7R, DDX60L, TNFRSF18, CACNG7, CCL5, INSYN2B, SLC37A1, TG, STMN3, MYB, IQGAP3, DIO3, IRS2, TRABD2A, NALCN, TRIM54, SPINK2, KCNC1, PLAAT2, C2CD4A, CLSPN, PPP1R3G, TAP1, PROX1, TYMS, NCAPG, EBF4, LRMDA, PGBD5, SPTBN2, PLEKHB1, LAP3, CCDC80, ZNF726, MYLK2, SERPINB3, SERPINB9, ASTN2, STAT2, SARM1, ACOD1, TSPAN11, JAG2, RASGEF1B, RTKN2, JAKMIP1, SARNP, CCR2, CD101, SP100, TNFAIP2, BUB1, ONECUT3, ANGPTL2, MARK1, SFI1, ACVRL1, RSAD2, CCNO, SPINT1, ALS2CL, SPINK5, IFI44, ST6GALNAC1, MKRN3, ESPL1, HES4, CHAC1, NECAB2, HSPG2, PCDHGC5, NCF2, SCARF2, CFAP70, MTFP1, LGALS3BP, IRAK3, NUF2, KRTAP22-2, TTK, FGF13, DOCK8, PLA2G4C, CKMT1B, NLRP3, CMPK2, MAGI2, HEPHL1, HSD17B2, PPP2R2C, RAB11FIP4, LHX2, HOXB7, TMEM154, C12orf42, ERFE, PLK1, ISYNA1, ABCC9, NHLRC1, TNXB, CEACAM6, PARP14, IL31RA, NEO1, STON2, KDR, PSTPIP2, TAS2R14, ALPP, BUB1B, DLX1, SYT14, PRSS12, ARHGAP11B, PKP2, NNMT, KCNE4, IRF1, DOCK9, GABRG1, NAALADL2, TOP2A, SHROOM2, IFNL1, AMIGO2, B3GNT3, HYAL4, STAT1, SYT10, RAD51, LRAT, ARHGAP11A, TRIM14, NOX5, NALF1, CYP26A1, TLL1, GFI1, LRP1B, CCDC88C, IFI16, ALX4, CNN3, IFIT3, KLC3, WNT4, AGRN, RASD2, UTS2B, IFNB1, FTH1, LAMP3, PLK5, NHLH1, SBK1, ITGB4, MCF2L, CES4A, IFIT1, KCNQ4, SLC6A20, KIF1A, ENTPD2, PARM1, SPC25, SEMA3D, SKAP1, GASK1B, CSGALNACT1, HECW1, KLF15, EXO1, SCUBE1, EDA, HOXB9, CDK6, ADAMTS10, KIF14, TAPBPL, PTTG1, PYCARD, STX1B, PDE4B, ORC1, NPW, GRID2IP, TXNIP, TCN2, FIBCD1, NLGN1, PDE3B, EPOP, PRLR, BTN3A2, VRK1, ZNF880, FBP1, PSME2, PLA2G2A, RUMY4, KIF2C, UBXN10, RASL10B, SUSD2, ANO9, GNG11, DDX60, RUNX1T1, ZNF516, CD200, CNTNAP3B, SOWAHB, CALB1, TLR3, ZBP1, CACNG4, SGK1, SLC66A3, NMB, ADAM21, HLA-E, LRCH2, PNPT1, NRP2, TYMP, CEP72, IFITM2, TCF4, KIF15, CALHM3, CXCL5, ZNF626, UBE2C, DNAJC6, TSNAXIP1, MTFR2, COX7B2, CDT1, FCRLB
